Paper: PMC12897372
Gene lists read by software from the paper's tables and supplementary files (Rummagene). Names were converted to human gene symbols, whatever the organism studied; row order is not kept.

Column: cancers-18-00483.nxml-Table_2-Gene_Involved
Genes (15): IRS4 PITX1 IGF2 PDGFRA MECOM LMNB1 FOXG1 STAG2 KCNJ2 ID4 SATB2 MEF2C SATB1 PAX3 TERT

Column: cancers-18-00483.nxml-Table_1-Chromatin_Architectural_Protein
Genes (8): SMC1A MED12 RAD21 NIPBL LBR SMC3 CTCF ESCO2
